Gene lists read by software from the paper's tables and supplementary files (Rummagene). Names were converted to human gene symbols, whatever the organism studied; row order is not kept.

Genes (102): ACSL3, ACVR1B, ADGRE1, ADGRG3, AGTRAP, ALOX5, APOBR, AQP9, ARHGEF37, B9D1, BCL2A1, BMX, CD300E, CLEC12A, CLEC5A, CXCL8, DMRTC2, EGR1, EHF, ERG, FGD4, FGR, FLOT2, FOS, FPR2, G0S2, GADD45A, GNG10, GPAT3, GRAMD4, HCK, HS3ST6, ICAM3, IDO1, IL18RAP, IL1B, IL1RAP, IL27, IL36G, IRAK3, ITGB2, KCND2, KCNJ2, KLHL25, LIMK2, LITAF, LMTK1, LRRC75B, LTB4R, LTF, MARCHF3, MARCKS, METRNL, MMP27, MRAS, MREG, MSRB1, NAMPT, NAPSA, NCF4, NFIL3, NLRP12, OSM, PADI2, PADI4, PANK1, PEAK3, PFKFB4, PGLYRP1, PHACTR1, PHLDA1, PLAUR, PLD1, PLEKHG3, PLIN2, PPP1R3B, PROK2, PTGS2, RAB32, RAB3IL1, RHOB, RPS6KA2, RUBCNL, S100A9, SDR16C5, SGK1, SLC15A3, SLCO4C1, SOCS3, SOD2, SPI1, SRGN, STAC, TLR4, TMEM132A, TNFRSF1A, TRIB1, TRPM2, ULK1, UPP1, WDFY3, WLS
Column: 42826_2025_Article_247.nxml-Table_2-Gene_symbol

Genes (153): ABI2, ADARB1, ADGRA3, ADGRG1, AGPAT3, AHNAK2, ALDOC, ANGPTL1, ARHGAP18, ATP5F1E, AVIL, BACH2, BANK1, BCL11A, BCR, CAPN5, CAVIN2, CD79B, CLEC1B, CLIC5, CRYL1, CST3, DGKH, DIMT1, DNASE1, DOK2, DSTN, DUSP26, EBF1, EDAR, EGFL7, EHD2, EHD3, ENDOD1, ESAM, EXOC3L4, F2R, F2RL3, FBLN2, FGF1, FHL1, FXYD4, GAS2L1, GIN1, GJA4, GNG11, GP1BA, GP1BB, GP5, GP9, GPR174, GPX1, GRPR, GUCY1A1, GUCY1B1, IDS, IGFBP7, IGSF3, IL24, INKA2, ITGA2, ITGA2B, ITGA6, ITGB1, ITGB3, KCNA3, KCNMA1, KDR, KIF2A, LEF1, LGALSL, LHFPL2, LY6G6F, MARCHF2, MFAP3L, MIMS2, MPC1, MPIG6B, MPL, MTURN, MUC13, MUSTN1, MXRA7, MYL9, NAP1L1, NBEA, NCOA7, NEXN, NREP, NRGN, NRP2, PAM, PARD6G, PARVB, PAX5, PDE5A, PDGFD, PDLIM1, PDZK1IP1, PEDS1, PIK3C2B, PLEK2, PLEKHO1, POLR2B, PPP1R14A, PRXL2A, QRSL1, RALGPS2, RASA3, RASGRP1, RBPMS2, REEP2, RGS10, RGS17, RND2, SDK2, SEC14L5, SELENON, SELP, SERPINB10, SLC6A4, SMOX, SMYD2, SPP1, SPRN, SRD5A1, SSX2IP, STARD13, STARD4, STYK1, SYN1, TACC1, TFPI, TIMP1, TIMP2, TMEM40, TMEM47, TOM1L2, TPD52, TPM1, TRAP1, TREML1, TSFM, TSLIG3B, TSPAN5, TSPAN9, TUBB1, VWF, WNK4, XG, XK, YBX3, YPEL2
Column: 42826_2025_Article_247.nxml-Table_3-Gene_symbol

Paper: PMC12164134
